Source: Rummagene, which extracts columns of genes from supplementary tables. Genes are given as human symbols even where the study used another organism, and not in the table's order.

Genes (7): BAG6, C6orf47, CLIC1, GPANK1, MSH5, PRB3, WHR1
Column: v1.xml-TABLE_2-Molecular_graph

Paper: PMC13619894
